Paper: PMC7594139
Source: Rummagene, which extracts columns of genes from supplementary tables. Genes are given as human symbols even where the study used another organism, and not in the table's order.

Column: ao0c03828.nxml--sample
Caption: **Table 1**  SSA, Pore Volume (Vp), Average Pore Radius (Rp), and Percentage of Pore Volume above the Kelvin Limit (Vp,kel) Calculated for the Various As-Synthesized and Calcined Alumina and Nickel–Aluminum Oxide AerogelsAANAA10NAA20NAA30NAA40NAA50NAA75
Genes (6): NAA10, NAA20, NAA30, NAA40, NAA50, TEAD1
